Paper: PMC12629793
Source: Rummagene, which extracts columns of genes from supplementary tables. Genes are given as human symbols even where the study used another organism, and not in the table's order.

Column: mmc1.pdf-2-Unnamed_10; mmc2.pdf-20-Unnamed_10
Genes (11): NCOR1 SPATS2 DEPTOR CD84 RBM4 RERE CD2AP DHX29 ABCA6 SMARCA4 FOXN3
